Paper: PMC9441943
Gene lists read by software from the paper's tables and supplementary files (Rummagene). Names were converted to human gene symbols, whatever the organism studied; row order is not kept.

Column: DataSheet1.docx-0-Gene
Caption: Click here for additional data file
Genes (24): CACNA2D1 CBR3 CD52 CEL DUS1L EDA2R ESRRG FABP6 FLT3 KLRB1 KRT15 MAK PAX7 PEX5L PLA2G2D POP1 PPP1R14D RBBP8 RFX3 RPL38 TCN1 THEM6 TNN ULBP2

Column: fgene-13-897538.nxml--Gene
Caption: (Figure 4B) and lasso cross-validation (Figure 4C) were used to build the prognostic model. **Table 2**  All coefficients of the genes in the signatureTHEM6POTEKPSTX11ATP8A2NOS1APTNNCD52FABP6PEX5LRBBP8TCN1SIX2POP1RPL38CD24EIF4EBP1PLA2G2DCACNA2D1DUS1L
Genes (19): ATP7B CASD1 CBR3 CEL EDA2R ESRRG FLT3 FOXD1 KLRB1 KRT15 MAK MNMIP1 PAX7 PLAT PPP1R14D QPRT RFX3 SERPINA3 ULBP2

Column: fgene-13-897538.nxml--Gene_1
Genes (18): ATP8A2 CACNA2D1 CD24 CD52 DUS1L EIF4EBP1 FABP6 NOS1AP PEX5L PLA2G2D POP1 RBBP8 RPL38 SIX2 STX11 TCN1 THEM6 TNN
